Paper: PMC3287502
Source: Rummagene, which extracts columns of genes from supplementary tables. Genes are given as human symbols even where the study used another organism, and not in the table's order.

Column: 1471-2164-12-S5-S6-S8.doc-0-Endpoint_D
Caption: on the microarray can map to a single gene. For endpoints D and E, 29.**8**  Additional file 8Top genes (Similarity Analysis)  Click here for file
Genes (40): ABAT, AGR2, BTG3, BUB1, CA12, CCND1, CENPA, CHI3L2, CSRP2, ELF5, ELOVL2, ESR1, GABRP, GATA3, GFRA1, GPM6B, IFT46, IGF1R, IGFBP4, IL6ST, KCNK15, LDHB, MAPT, MELK, MYO10, NFIB, PLAGL1, RAB31, RARRES1, SEMA3C, SERPINE2, SFRP1, SKP1, SKP2, SOX11, SSH3, TBC1D9, TFF1, TFF3, VAV3

Column: 1471-2164-12-S5-S6-S8.doc-0-Endpoint_E
Caption: on the microarray can map to a single gene. For endpoints D and E, 29.**8**  Additional file 8Top genes (Similarity Analysis)  Click here for file
Genes (40): ABAT, ANXA9, CA12, CALML5, CCND1, CD24, CSNK1A1, CXCL8, DSC2, ELOVL2, ENPP1, ERBB4, ESR1, EVL, FAM171A1, FOXA1, GATA3, GPM6B, ID4, IGF1R, IL6ST, KDM4B, LAMP3, LDHB, MAPT, NAT1, NFIB, PCM1, PROM1, RARRES1, RET, RETREG1, SCUBE2, SEMA3F, SLC39A6, SOX11, TBC1D9, TNFRSF21, TRIM2, UGCG

Column: 1471-2164-12-S5-S6-S8.doc-0-Endpoint_D_2
Caption: on the microarray can map to a single gene. For endpoints D and E, 29.**8**  Additional file 8Top genes (Similarity Analysis)  Click here for file
Genes (38): ADIRF, AMFR, ART3, BCL11A, CDC20, CDH3, CTBP2, CXCL11, CXCL14, CXCL8, CXCR4, CYB5A, CYP4B1, DNAJC12, DSC2, EPHB3, FABP7, FOLH1, GAMT, GREB1, HOMER3, IL12RB2, KIF2C, MCM5, METRN, PADI2, PLAAT1, PTGER3, SCUBE2, SLC39A6, SLC7A8, SOX10, TIMP3, TRIM2, TTK, UGT8, VGLL1, ZNF688

Column: 1471-2164-12-S5-S6-S8.doc-0-Endpoint_E_2
Caption: on the microarray can map to a single gene. For endpoints D and E, 29.**8**  Additional file 8Top genes (Similarity Analysis)  Click here for file
Genes (38): ABHD2, AFF3, AGR2, ASS1, BCL11A, CDH3, CDKN2A, CELSR1, CSRP2, CXCL10, CXCL11, CYB5A, DACH1, DCPH1, DNAJC12, EGFR, ELF5, EN1, FABP7, GABRE, GABRP, GAMT, GFRA1, IGL, INAVA, MED13L, PBX1, PTP4A2, SPDEF, TFF1, TOX3, TRIM29, TTC39A, VAV3, VEGFA, VEZF1, VGLL1, ZIC1

Column: 1471-2164-12-S5-S6-S8.doc-0-Endpoint_D_4
Caption: on the microarray can map to a single gene. For endpoints D and E, 29.**8**  Additional file 8Top genes (Similarity Analysis)  Click here for file
Genes (20): ANP32E, ARL3, CD24, COCH, DAPK1, E2F3, EN1, FOXA1, GTSE1, ID4, KDM4B, MLPH, MYOF, NAT1, PROM1, SLC43A3, STC2, TM4SF1, TMEM158, TNFRSF21

Column: 1471-2164-12-S5-S6-S8.doc-0-Endpoint_E_4
Caption: on the microarray can map to a single gene. For endpoints D and E, 29.**8**  Additional file 8Top genes (Similarity Analysis)  Click here for file
Genes (20): ADIRF, APBB2, BTF3, BTG3, BUB3, CX3CL1, DNALI1, GBP1, GREB1, HDGFL3, IGFBP4, MLPH, NTN3, RARA, SCCPDH, SFRP1, SLC16A6, STC2, TFF3, WWTR1

Column: 1471-2164-12-S5-S6.nxml--Gene
Caption: which CA12 (carbonic anhydrase XII) related probes appeared 67 and 61 times, respectively (Table **3**)  Biological associations between genes and breast cancerCA12MAPTESR1GATA3BTG3NFIBLDHBRARRES1CCND1ELF5IL6STSLC39A6TBC1D9ABAT
Genes (14): ABAT, BTG3, CA12, CCND1, ELF5, ESR1, GATA3, IL6ST, LDHB, MAPT, NFIB, RARRES1, SLC39A6, TBC1D9
